Gene lists read by software from the paper's tables and supplementary files (Rummagene). Names were converted to human gene symbols, whatever the organism studied; row order is not kept.

Genes (156): ACKR3, ADCYAP1R1, ADORA3, ADRA1B, ADRA2A, ADRA2B, ADRA2C, ADRB1, ADRB2, AGTR1, APLNR, AVPR1A, AVPR1B, AVPR2, BDKRB1, BDKRB2, BRS3, C3AR1, C5AR2, CALCR, CCKAR, CCKBR, CCR1, CCR10, CCR2, CCR3, CCR4, CCR5, CCR6, CCR7, CCR8, CCR9, CHRM1, CHRM2, CHRM3, CHRM4, CHRM5, CMKLR1, CMKLR2, CNR1, CNR2, CRHR1, CRHR2, CX3CR1, CXCR1, CXCR2, CXCR3, CXCR4, CXCR5, CXCR6, DRD1, DRD3, DRD4, DRD5, EDNRA, EDNRB, F2R, F2RL1, F2RL3, FFAR1, FFAR4, FPR1, FPR2, FSHR, GALR1, GALR2, GCGR, GHSR, GIPR, GLP1R, GLP2R, GPR119, GPR183, GPR35, GRPR, HCAR2, HCAR3, HCRTR1, HCRTR2, HRH1, HRH2, HRH3, HRH4, HTR1A, HTR1B, HTR1E, HTR1F, HTR2A, HTR2C, HTR5A, KISS1R, LHCGR, LPAR2, LPAR3, LPAR5, LTB4R, MC1R, MC3R, MC4R, MC5R, MCHR1, MCHR2, MLNR, MRGPRX1, MRGPRX2, MTNR1A, NMBR, NMUR1, NPBWR1, NPBWR2, NPFFR1, NPY1R, NPY2R, NTSR1, OPRD1, OPRK1, OPRL1, OPRM1, OXER1, OXTR, P2RY1, P2RY11, P2RY12, P2RY2, P2RY4, P2RY6, PRLHR, PROKR1, PROKR2, PTAFR, PTGDR2, PTGER2, PTGER3, PTGER4, PTGFR, PTGIR, PTH1R, PTH2R, QRFPR, RXFP3, S1PR2, S1PR3, S1PR4, SCTR, SSTR1, SSTR2, SSTR3, SSTR5, TACR1, TACR2, TACR3, TBXA2R, TRHR, UTS2R, VIPR1, VIPR2
Column: media-2.xlsx-Fig_4D-Figure_4D; media-2.xlsx-Fig_4D_Eurofins_primary_data-GPCR_ID; media-2.xlsx-Fig_4D_Eurofins_graphs-Assay_Target; media-2.xlsx-Fig_4D_Eurofins_summary-Assay_Target

Paper: PMC10634736
